Gene lists read by software from the paper's tables and supplementary files (Rummagene). Names were converted to human gene symbols, whatever the organism studied; row order is not kept.

Genes (1894): A2M, AAGAB, AAMDC, AAMP, AAR2, AARS1, AASDHPPT, ABCE1, ABCF1, ACAA1, ACAA2, ACAT1, ACAT2, ACBD3, ACLY, ACO1, ACO2, ACOT13, ACOT7, ACP1, ACR, ACTA2, ACTB, ACTG1, ACTL6A, ACTN1, ACTN2, ACTN3, ACTN4, ACTR10, ACTR1A, ACTR1B, ACTR2, ACTR3, ACY1, ACYP1, ADAM10, ADAM15, ADAM17, ADAM9, ADAMTS1, ADAMTS2, ADGRG6, ADGRL2, ADGRL3, ADH5, ADI1, ADISSP, ADK, ADO, ADPRS, ADRM1, ADSL, ADSS2, AGA, AGRN, AHCY, AHSA1, AIF1L, AIFM1, AIMP1, AIMP2, AIP, AK1, AK2, AK6, AKR1A1, AKR1B1, ALCAM, ALDH7A1, ALDH9A1, ALDOA, ALDOB, ALDOC, ALYREF, AMZ2, ANKFY1, ANP32A, ANP32B, ANP32E, ANTXR1, ANXA1, ANXA2, ANXA5, AOC3, AP1B1, AP1G1, AP1M1, AP1S1, AP1S2, AP2A1, AP2A2, AP2B1, AP2S1, APEH, APEX1, API5, APIP, APLP2, APMAP, APOA4, APOB, APOC3, APOD, APOE, APP, APRT, ARCN1, ARF1, ARF3, ARF5, ARHGAP1, ARHGDIA, ARIH1, ARIH2, ARL2, ARL2BP, ARL3, ARPC1A, ARPC1B, ARPC2, ARPC3, ARPC4, ARPC5, ARPC5L, ARPP19, ARRDC1, ARSA, ARSK, AS3MT, ASAH1, ASF1A, ASF1B, ASNS, ASRGL1, ATG3, ATIC, ATP5F1A, ATP5F1B, ATP5F1D, ATP6AP1, ATP6AP2, ATP6V1A, ATP6V1B2, ATP6V1C1, ATP6V1C2, ATP6V1F, ATP6V1G1, ATRN, ATXN10, ATXN7L3B, B3GALT6, B3GAT3, B3GNT5, B4GALNT3, B4GALT1, B4GALT3, B4GALT4, B4GALT5, B4GALT7, B4GAT1, BABAM2, BAG2, BAG6, BANF1, BASP1, BAX, BCAT1, BCCIP, BCLAF1, BDH2, BID, BKGD, BLMH, BLOC1S2, BLVRA, BLVRB, BMP1, BMP2, BMP3, BMP6, BOLA2, BORCS5, BPNT1, BPNT2, BRD9, BROX, BSG, BTAF1, BTD, BTF3, BTF3L4, BTN2A1, BUB3, BUD31, BYSL, BZW1, BZW2, C11orf68, C12orf57, C1QBP, C1R, C1orf56, C2, C2orf76, C3, C4A, C5, C6, C6orf120, C9, CA11, CA2, CAB39, CACHD1, CACYBP, CAD, CADM1, CADM4, CALD1, CALM2, CALR, CALU, CAMK1, CAND1, CANT1, CANX, CAP1, CAPNS1, CAPZA1, CAPZA2, CAPZB, CARHSP1, CARS1, CASP3, CAST, CASTOR2, CAT, CBFB, CBR1, CBR3, CBX1, CBX3, CBX5, CCAR2, CCDC124, CCDC126, CCDC134, CCDC25, CCDC50, CCN1, CCS, CCT2, CCT3, CCT4, CCT5, CCT6A, CCT6B, CCT7, CCT8, CD109, CD276, CD2AP, CD63, CD81, CD9, CD93, CDC123, CDC34, CDC37, CDC42, CDC5L, CDH1, CDH11, CDH2, CDH4, CDH7, CDHR1, CDK1, CDK2, CDK3, CDK7, CDKN2A, CDKN2C, CDSN, CDV3, CELSR2, CETN2, CFAP20, CFAP36, CFL1, CFL2, CGREF1, CHAC2, CHCHD2, CHD3, CHID1, CHMP1B, CHMP4B, CHMP5, CHORDC1, CHPF, CHST11, CHST14, CHSY1, CIAO1, CIAO2B, CIAPIN1, CIRBP, CKB, CKMT1A, CLEC11A, CLEC3B, CLIC1, CLIC4, CLN5, CLNS1A, CLSTN1, CLSTN2, CLSTN3, CLTA, CLTC, CLU, CMAS, CMBL, CMPK1, CNDP2, CNN3, CNOT9, CNPY2, CNPY3, COA6, COASY, COCH, COL12A1, COL14A1, COL18A1, COL2A1, COL4A2, COL5A1, COL6A1, COL6A2, COMMD1, COMMD2, COMMD3, COMMD4, COMMD8, COMMD9, COPA, COPB1, COPB2, COPE, COPG1, COPG2, COPS2, COPS3, COPS4, COPS6, COPS7A, COPS8, COPZ1, CORO1B, CORO1C, CORO7, COTL1, COX4I1, COX5A, CP, CPD, CPE, CPNE3, CPNE8, CPOX, CPPED1, CPQ, CPVL, CRADD, CREG1, CRK, CRKL, CRLF1, CRTAP, CRYZ, CS, CSDE1, CSE1L, CSF1, CSRP1, CSRP2, CST3, CSTB, CSTF2, CSTF3, CTBP1, CTBS, CTNNA1, CTPS1, CTSA, CTSB, CTSC, CTSH, CTSL, CTSV, CTSZ, CUL1, CUL2, CUL3, CUL4A, CUL4B, CUL7, CUTA, CUTC, CXCL16, CYB5A, CYCS, CYRIA, CYRIB, CZIB, DAG1, DARS1, DBI, DBN1, DBNL, DCAF7, DCK, DCPH1, DCPS, DCTN1, DCTN2, DCTN3, DCTN6, DCTPP1, DCUN1D1, DCXR, DDAH1, DDAH2, DDB1, DDB2, DDI2, DDRGK1, DDTL, DDX1, DDX17, DDX21, DDX39A, DDX39B, DDX3X, DDX5, DDX6, DEK, DENR, DERA, DES, DFFA, DHFR, DHPS, DHRS11, DHX15, DHX16, DHX9, DIABLO, DIPK2A, DLD, DNAAF5, DNAJA1, DNAJA2, DNAJB1, DNAJB11, DNAJC8, DNAJC9, DNASE1L2, DNASE2, DNM1L, DNM2, DNPEP, DNPH1, DOHH, DPP3, DPP9, DPYS, DPYSL3, DRAP1, DRG1, DRG2, DSC2, DSG2, DSTN, DTD1, DUSP3, DUT, DYNC1H1, DYNC1I2, DYNLL1, DYNLRB1, DYNLRB2, DZIP1L, ECH1, ECHS1, ECI1, ECM1, ECPAS, EDF1, EDIL3, EEF1A1, EEF1A2, EEF1B2, EEF1D, EEF1E1, EEF1G, EEF2, EFCAB14, EFEMP1, EFHD1, EFHD2, EFNA1, EFNA5, EFNB1, EFNB2, EFTUD2, EIF1, EIF1AD, EIF1AX, EIF2AK2, EIF2B1, EIF2B2, EIF2B3, EIF2S1, EIF2S2, EIF2S3B, EIF3A, EIF3B, EIF3C, EIF3D, EIF3E, EIF3F, EIF3G, EIF3H, EIF3I, EIF3J, EIF3K, EIF3L, EIF3M, EIF4A1, EIF4A2, EIF4A3, EIF4B, EIF4EBP1, EIF4G1, EIF4H, EIF5, EIF5A, EIF5A2, EIF5B, EIF6, ELAC2, ELAVL1, ELOB, ELOC, EMG1, ENAH, ENO1, ENO2, ENO3, ENOSF1, ENPP2, ENSA, EPB41L3, EPCAM, EPDR1, EPHA10, EPHA4, EPHA5, EPHA6, EPHA7, EPPK1, EPRS1, ERAP1, ERO1A, ERP29, ERP44, ESD, ESYT1, ETF1, ETFA, EXOSC2, EXOSC4, EXOSC5, EXOSC7, EXT1, EXT2, EXTL2, EZR, F10, F2, F5, FABP5, FAF1, FAH, FAHD1, FAM20B, FAM20C, FAM3C, FAM47E, FAM50A, FARSA, FARSB, FASN, FAT1, FAT3, FAU, FBLN1, FBLN5, FBN1, FBN2, FBXO22, FDPS, FEN1, FGFBP3, FH, FHL1, FIGNL1, FJX1, FKBP1A, FKBP3, FKBP4, FKBP5, FKRP, FLACC1, FLII, FLNA, FLNB, FN1, FNTA, FREM2, FSCN1, FSTL1, FTH1, FTO, FTSJ3, FUCA1, FUCA2, FURIN, G3BP1, G3BP2, G6PD, GAA, GABARAPL2, GALK1, GALM, GALNS, GALNT2, GALNT7, GAMT, GANAB, GAPDH, GAR1, GART, GAS6, GATD1, GATD3, GBA1, GC, GCFC2, GCLC, GCN1, GCNT1, GCSH, GDF11, GDF15, GDI1, GDI2, GET3, GFPT1, GFUS, GGCT, GGH, GID8, GINS4, GIPC1, GLA, GLB1, GLCE, GLO1, GLOD4, GLRX, GLRX3, GLT8D1, GLT8D2, GLUD1, GLUL, GM2A, GMDS, GMFB, GMNN, GMPPB, GMPS, GNAI2, GNAI3, GNG12, GNPDA1, GNPNAT1, GNPTG, GNS, GOLIM4, GOLM1, GOT1, GOT2, GPC3, GPC4, GPC6, GPI, GPS1, GPX1, GPX3, GRAMD2B, GRB2, GRHPR, GRN, GRWD1, GSK3A, GSKIP, GSN, GSPT1, GSR, GSS, GSTM2, GSTM3, GSTO1, GSTP1, GSTZ1, GTF2A1, GUK1, GUSB, GXYLT1, GYG1, H1-1, H1-2, H2AC12, H2AC21, H2AX, H2AZ2, H2BC3, H2BC9, H3C15, H4C1, HAGH, HARS1, HAT1, HBA1, HBB, HDAC2, HDDC2, HDDC3, HDGF, HDGFL2, HDGFL3, HDHD2, HEATR3, HEBP2, HEXA, HEXB, HEXIM1, HIBCH, HINT1, HINT2, HK1, HLA-B, HLA-C, HMBS, HMGA1, HMGB1, HMGB2, HMGB3, HMGCS1, HMGN1, HMGN5, HNRNPA1L2, HNRNPA2B1, HNRNPAB, HNRNPC, HNRNPCL2, HNRNPD, HNRNPF, HNRNPH2, HNRNPK, HNRNPM, HNRNPR, HNRNPU, HP, HPF1, HPRT1, HS3ST3B1, HS3ST6, HS6ST2, HSBP1, HSD17B10, HSD17B4, HSP90AA1, HSP90AB1, HSP90B1, HSPA13, HSPA1B, HSPA1L, HSPA2, HSPA4, HSPA4L, HSPA5, HSPA8, HSPA9, HSPB1, HSPBP1, HSPD1, HSPE1, HSPG2, HSPH1, HTRA1, HUWE1, HYOU1, HYPK, IARS1, IDE, IDH1, IDH2, IDH3A, IDI1, IDS, IFT25, IFT27, IGBP1, IGF2BP1, IGF2BP3, IGF2R, IGFBP2, IGFBP5, IGFBP6, IGFBP7, IGFBPL1, IGK, IGL, IGLL5, IGSF8, IL1RAP, ILF2, ILF3, ILKAP, IMPA1, IMPDH2, INA, IPO11, IPO4, IPO5, IPO7, IPO8, IPO9, IQGAP1, IRGQ, ISOC1, IST1, ISYNA1, ITGB1, ITIH1, ITIH2, ITIH3, ITM2B, ITPA, JAM3, JPT1, JPT2, KARS1, KATNAL2, KCTD12, KHSRP, KIAA0319L, KIF5A, KIF5B, KIFBP, KPNA2, KPNA3, KPNA6, KPNB1, KYAT1, KYAT3, L3HYPDH, LACTB2, LAGE3, LAMA1, LAMA3, LAMA4, LAMA5, LAMB1, LAMB2, LAMC1, LAMP1, LAMP2, LAMTOR3, LANCL1, LANCL2, LAP3, LARS1, LASP1, LCMT1, LCP1, LDHA, LDHB, LFNG, LGALS1, LGALS3BP, LGALSL, LGMN, LIN7B, LIN7C, LIPA, LMAN1, LMAN2, LMCD1, LMNA, LMNB1, LMNB2, LOXL2, LRG1, LRP11, LRRC1, LRRC47, LRRC59, LSM1, LSM12, LSM2, LSM4, LSM6, LSM8, LSR, LTA4H, LTBP1, LTBP3, LTF, LUC7L, LUC7L2, LUM, LYPLA1, LYPLA2, LYZ, LZIC, LZTFL1, MACROH2A1, MACROH2A2, MAD2L1, MAGED2, MAGOH, MAN1A1, MAN2A1, MAN2B1, MAN2B2, MANBA, MANEA, MANF, MANSC1, MAP1A, MAP1B, MAP1LC3B2, MAP2K1, MAP2K2, MAPDA, MAPK1, MAPK14, MAPRE1, MAPRE2, MAPRE3, MARCKS, MARCKSL1, MAT2A, MAT2B, MATN2, MATR3, MBTPS1, MCFD2, MCM2, MCM3, MCM4, MCM5, MCM6, MCM7, MCMBP, MCTS1, MDH1, MDH2, MDP1, ME1, MEA1, MED18, MEGF8, MET, METAP1, METRN, METRNL, MFGE8, MGAT1, MGAT2, MGAT4B, MGAT5, MICB, MIEN1, MIF, MIF4GD, MINPP1, MKI67, MLEC, MMP2, MMS19, MOB1B, MOB4, MOCS2, MORF4L2, MPHOSPH8, MPI, MPST, MRGBP, MRI1, MRPL12, MSH2, MSH6, MSN, MTAP, MTHFD1, MTPN, MTREX, MVB12B, MVD, MYBBP1A, MYCBP, MYDGF, MYG1, MYH10, MYH9, MYL12A, MYL6, NAA15, NAA20, NAA25, NAA50, NAAA, NACA, NAGA, NAGK, NAGLU, NAMPT, NANS, NAP1L1, NAP1L4, NAPA, NARS1, NASP, NAXE, NCAM1, NCAPG, NCKAP1, NCOA4, NCR3LG1, NCS1, NCSTN, NDC80, NDUFV2, NECTIN2, NEDD4L, NELFB, NELL2, NENF, NEO1, NEU1, NFU1, NFYB, NFYC, NHERF1, NHLRC2, NID1, NID2, NIF3L1, NIT2, NME1, NME2, NME3, NMT1, NOMO3, NONO, NPC2, NPEPPS, NPLOC4, NPM1, NPM3, NPNT, NPTX1, NPTX2, NPTXR, NQO2, NR2C2AP, NRAS, NRBP1, NRCAM, NRDC, NRN1, NRP1, NSFL1C, NSUN2, NT5C, NT5DC1, NUBP1, NUBP2, NUCB1, NUCB2, NUCKS1, NUCLEOLIN, NUDC, NUDCD2, NUDT1, NUDT16, NUDT16L1, NUDT2, NUDT21, NUDT3, NUDT4, NUDT5, NUP43, NUTF2, NXN, OAF, OAT, ODAD1, OGA, OGFR, OGT, OLA1, OLFM1, OLFM2, OS9, OSTF1, OTUB1, OTULIN, P2RY12, P3H1, P4HB, PA2G4, PAAF1, PABPC1, PABPC4, PAFAH1B1, PAFAH1B2, PAFAH1B3, PAICS, PAIP1, PAIP2, PAM, PAPLN, PAPOLA, PARK7, PARP1, PAWR, PAXX, PBDC1, PCBD1, PCBP1, PCBP2, PCDH7, PCDHB2, PCDHGC3, PCMT1, PCNA, PCNP, PCOLCE, PCOLCE2, PCSK1N, PCSK5, PCSK6, PCSK9, PCYT1A, PCYT1B, PCYT2, PDAP1, PDCD5, PDCD6IP, PDCL, PDE6D, PDGFA, PDGFC, PDGFD, PDGFRL, PDIA3, PDIA4, PDIA6, PDLIM1, PDS5A, PDXK, PDXP, PDZD11, PEA15, PEBP1, PEG10, PELO, PEPD, PFAS, PFDN1, PFDN2, PFDN4, PFDN5, PFDN6, PFKL, PFKP, PFN1, PGAM1, PGD, PGK1, PGLS, PGLYRP2, PGM1, PGM2, PGM3, PGRMC1, PHAX, PHGDH, PHKG2, PIN1, PIN4, PIP, PIR, PITHD1, PITPNA, PITPNB, PKM, PLA2G15, PLAT, PLBD2, PLD3, PLIN3, PLOD1, PLOD2, PLOD3, PLPBP, PLS1, PLS3, PLXNB2, PMM1, PMVK, PNMA2, PNN, PNP, POLDIP2, POLE3, POLR1C, POLR2D, POLR2E, POLR2G, POLR2H, POLR2I, POLR2M, POMK, POP7, PPA1, PPAT, PPIA, PPIAL4G, PPIB, PPIC, PPID, PPIF, PPIH, PPIL1, PPIL3, PPIL4, PPM1B, PPM1F, PPM1G, PPM1L, PPME1, PPP1CA, PPP1CB, PPP1R12A, PPP1R2, PPP1R7, PPP2CA, PPP2R1A, PPP2R1B, PPP2R2A, PPP2R5D, PPP3R1, PPP4C, PPP4R1, PPP4R3A, PPP5C, PPP6C, PPT1, PPT2, PRCP, PRDX1, PRDX2, PRDX3, PRDX4, PRDX5, PRDX6, PREP, PRG4, PRIM2, PRKACA, PRKACB, PRKAG1, PRKAR1A, PRKAR2B, PRKCSH, PRKDC, PRMT1, PRMT5, PRMT6, PROC, PROCR, PROS1, PRPF19, PRPH, PRPS2, PRPSAP1, PRPSAP2, PRRC2A, PRSS2, PRSS23, PRSS3, PRSS35, PSAP, PSAT1, PSIP1, PSMA1, PSMA2, PSMA3, PSMA4, PSMA5, PSMA6, PSMA7, PSMA8, PSMB1, PSMB2, PSMB3, PSMB4, PSMB5, PSMB6, PSMB7, PSMC1, PSMC2, PSMC3, PSMC4, PSMC5, PSMC6, PSMD1, PSMD10, PSMD11, PSMD12, PSMD13, PSMD14, PSMD2, PSMD3, PSMD4, PSMD6, PSMD7, PSMD8, PSMD9, PSME1, PSME2, PSME3, PSME3IP1, PSMG2, PSMG3, PSMG4, PSPH, PTBP1, PTGES3, PTGFRN, PTK7, PTMA, PTMS, PTPA, PTPN11, PTPRF, PTPRK, PTPRS, PTPRU, PTRHD1, PUF60, PURA, PURB, PVR, PXDN, PYGB, PYGL, PYM1, QDPR, QNG1, QPCT, QPCTL, QSOX1, QSOX2, QTRT1, RAB10, RAB11B, RAB14, RAB1A, RAB23, RAB2A, RAB2B, RAB4A, RAB4B, RAB5B, RAB5C, RAB6A, RAB7A, RABEP1, RABEPK, RAC1, RACK1, RAD23A, RAD23B, RAE1, RALA, RAN, RANBP1, RANGAP1, RANGRF, RAP1A, RAP2B, RAP2C, RARS1, RBBP4, RBBP7, RBM12, RBM8A, RBMX, RCC1, RCC2, RCN1, RCN2, RDX, RECQL, RECQL5, REXO2, RHEB, RIDA, RIMOC1, RLIG1, RMDN3, RNASET2, RNF181, RNH1, RNPEP, RO60, ROBO1, RP2, RPA1, RPA2, RPA3, RPIA, RPL10, RPL10A, RPL10L, RPL11, RPL12, RPL13, RPL14, RPL15, RPL18, RPL18A, RPL19, RPL21, RPL22, RPL23, RPL23A, RPL24, RPL26L1, RPL27, RPL27A, RPL29, RPL3, RPL30, RPL31, RPL34, RPL35A, RPL38, RPL4, RPL5, RPL6, RPL7, RPL7A, RPL8, RPL9, RPLP0, RPLP1, RPLP2, RPN2, RPP30, RPRD1B, RPS10, RPS11, RPS12, RPS13, RPS14, RPS15, RPS15A, RPS16, RPS17, RPS18, RPS19, RPS2, RPS20, RPS21, RPS23, RPS24, RPS25, RPS26, RPS27, RPS28, RPS3, RPS3A, RPS4X, RPS4Y1, RPS4Y2, RPS5, RPS6, RPS7, RPS8, RPS9, RPSA, RRAGC, RRAS2, RRM1, RRM2, RRM2B, RSF1, RSU1, RTCA, RTCB, RTN4, RTRAF, RUVBL1, RUVBL2, RWDD1, S100A11, SAAL1, SAE1, SAFB, SARNP, SBDS, SBSN, SCLY, SCP2, SCPEP1, SCRN1, SCRN3, SDCBP, SDF4, SDHA, SDSL, SEC13, SEC22B, SEH1L, SELENOF, SELENOP, SEMA3A, SEMA3C, SEMA3D, SEMA6A, SENP8, SEPHS1, SERBP1, SERPINA10, SERPINA7, SERPINB1, SERPINB6, SERPINB8, SERPINB9, SERPINC1, SERPINE2, SERPINF1, SERPING1, SERPINH1, SERPINI1, SET, SETD7, SEZ6L2, SF3A1, SF3A3, SF3B1, SF3B2, SF3B3, SF3B4, SF3B6, SFN, SFPQ, SGSH, SGTA, SGTB, SH3BGRL, SH3BGRL2, SH3BGRL3, SHMT1, SHMT2, SHPK, SIAE, SKIC8, SKP1, SLC1A5, SLC38A10, SLC39A10, SLC3A2, SLIT2, SMOC1, SMPD1, SMPDL3A, SMS, SNAPIN, SND1, SNRNP200, SNRPA, SNRPA1, SNRPB, SNRPB2, SNRPD1, SNRPD2, SNRPD3, SNRPE, SNRPF, SNX12, SNX3, SNX6, SOD1, SOD2, SORD, SORT1, SPAG7, SPAG9, SPARC, SPART, SPC24, SPC25, SPEN, SPIN1, SPP2, SPRYD4, SPTAN1, SPTBN1, SRI, SRM, SRP14, SRP19, SRP68, SRPX, SRSF1, SRSF10, SRSF11, SRSF12, SRSF2, SRSF3, SRSF5, SRSF6, SRSF7, SRSF8, SRSF9, SSB, SSBP1, SSRP1, ST13, ST3GAL2, STAT1, STAT3, STC2, STIP1, STK24, STK25, STMN1, STMN2, STMN4, STRAP, STUB1, STX12, STX7, SUB1, SUGT1, SULT1A2, SULT1A4, SUMF2, SUMO1, SUMO2, SUMO3, SUPT16H, SVEP1, SYMPK, SYNCRIP, SYNGR2, TAGLN2, TAGLN3, TALDO1, TARS1, TARS3, TAX1BP3, TBC1D13, TBCA, TBCB, TCEA1, TCEAL2, TCEANC, TCP1, TES, TF, TFG, TFPI, TGFB1, TGFB2, TGFBR3, THBS1, THBS2, THOC3, THOP1, TIGAR, TIMCC, TIMM13, TIMM8A, TIMP1, TIMP2, TIPRL, TKT, TLN1, TLN2, TMA7, TMED4, TMEM132A, TMEM132E, TMOD3, TMPO, TNC, TNFRSF21, TNPO1, TNPO3, TOMM22, TOP2A, TOR1A, TOR1B, TP53I3, TPD52, TPD52L1, TPD52L2, TPI1, TPM1, TPM2, TPM3, TPM4, TPP1, TPR, TPST1, TPT1, TRA2A, TRA2B, TRAPPC3, TRAPPC4, TRIM28, TRIP13, TRIR, TRMT112, TRPM6, TSKU, TSLIG1, TSN, TSPAN6, TSPYL2, TSTD1, TTLL12, TUBA1B, TUBA1C, TUBA3C, TUBA4A, TUBAL3, TUBB, TUBB2A, TUBB2B, TUBB3, TUBB4A, TUBB4B, TUBG1, TWF1, TWF2, TWSG1, TXLNA, TXN, TXN2, TXNDC12, TXNDC16, TXNDC17, TXNDC5, TXNL1, TXNRD1, TYMS, U2AF2, UBA1, UBA2, UBA3, UBA52, UBA6, UBAC2, UBE2C, UBE2G1, UBE2H, UBE2I, UBE2K, UBE2L3, UBE2M, UBE2N, UBE2NL, UBE2O, UBE2S, UBE2T, UBE2V1, UBE2V2, UBFD1, UBL4A, UBLCP1, UBQLN4, UBXN1, UCHL1, UCHL3, UCHL5, UFC1, UFM1, UGP2, ULBP2, ULBP3, UNC45A, UNC5C, UROD, USO1, USP11, USP14, USP39, USP44, USP5, USP7, USP9X, UXS1, VAMP7, VAPA, VAPB, VARS1, VASN, VAT1, VBP1, VCL, VCP, VEGFA, VIM, VPS26A, VPS26B, VPS28, VPS29, VPS35, VPS37B, VTA1, VTN, VWA1, WARS1, WDFY1, WDR1, WDR12, WDR18, WDR73, WDR77, WDR82, WIF1, XPNPEP1, XPO1, XPO5, XPO7, XPOT, XRCC4, XRCC5, XRCC6, XXYLT1, XYLT2, YARS1, YBX1, YBX3, YKT6, YWHAB, YWHAE, YWHAG, YWHAH, YWHAQ, YWHAZ, ZFAND6, ZNF207, ZNF638, ZNF706, ZPR1, ZRANB2, ZW10, ZYX
Column: 41467_2022_33025_MOESM6_ESM.xlsx-Sheet1-Gene_Symbol_4
Caption: using Prism (GraphPad). Statistical analysis was performed with the two-tailed unpaired t-test (Figs. 2j–k; **3**)  Supplementary Data 3

Genes (1459): A2M, AAMDC, AARS1, AASDHPPT, ACAA2, ACAT2, ACBD3, ACBD7, ACE, ACLY, ACO1, ACO2, ACOT13, ACOT7, ACP1, ACTA2, ACTG1, ACTL6A, ACTN1, ACTN2, ACTN4, ACTR1A, ACTR2, ACYP1, ADAM10, ADAM15, ADAM17, ADAM22, ADAM9, ADAMTS1, ADAMTS2, ADAMTS8, ADGRG6, ADGRL2, ADGRL3, ADISSP, ADPRS, ADSL, ADSS2, AGA, AGRN, AHCY, AIF1L, AIFM1, AK1, AK2, AKAP12, AKR1B1, ALCAM, ALDOA, ALDOB, ALDOC, ALYREF, ANP32A, ANP32B, ANP32E, ANXA2, AOC3, AP1B1, AP2B1, APEH, APEX1, API5, APIP, APLP2, APOA1, APOA4, APOB, APOC3, APOE, APP, APRT, ARF3, ARHGDIA, ARL3, ARPC2, ARPC3, ARPC4, ARPC5, ARPC5L, ARPP19, ARSA, ARSB, ARSK, ASAH1, ASNS, ATIC, ATP5F1B, ATP6AP1, ATP6AP2, ATP6V1A, ATP6V1E1, ATP6V1F, ATRN, ATXN10, B2M, B3GAT3, B3GNT5, B4GALT1, B4GALT3, B4GALT4, B4GALT5, B4GALT6, B4GAT1, BAG2, BANF1, BASP1, BAX, BCCIP, BDH2, BID, BLMH, BLVRA, BLVRB, BMP1, BMP2, BMP6, BMP8B, BOLA2, BPNT1, BROX, BTD, BTF3, BTF3L4, BTN2A1, BUB3, C12orf57, C1GALT1C1, C1QBP, C1QL1, C1QL4, C1R, C1orf56, C3, C4A, C5, C6orf120, C9, CA11, CA2, CACHD1, CACYBP, CAD, CADM1, CADM4, CALM2, CALR, CAND1, CANT1, CANX, CAP1, CAPNS1, CAPZA1, CAPZA2, CAPZB, CARS1, CASP3, CAST, CBFB, CBR1, CBX1, CBX3, CBX5, CCDC124, CCDC134, CCN1, CCS, CCSER1, CCT2, CCT3, CCT4, CCT5, CCT6A, CCT7, CCT8, CD109, CD276, CD44, CD81, CD9, CD93, CDC37, CDC42, CDH11, CDH2, CDH20, CDH7, CDHR1, CDK1, CDK3, CDKN2A, CDSN, CDV3, CELSR1, CELSR2, CETN2, CFAP20, CFL1, CFL2, CGREF1, CHID1, CHMP2A, CHMP4B, CHMP5, CHPF, CHRAC1, CHRD, CHST10, CHST11, CHST14, CHST3, CHSY1, CIRBP, CKB, CLEC3B, CLIC1, CLIC4, CLN5, CLNS1A, CLSTN1, CLSTN2, CLSTN3, CLTA, CLTC, CLU, CMBL, CMPK1, CNDP2, CNOT7, CNOT9, CNPY2, CNTN1, COA6, COCH, COL12A1, COL14A1, COL18A1, COL2A1, COL4A2, COL5A1, COL6A1, COL6A2, COLEC12, COMMD1, COMMD3, COMP, COPA, COPB1, COPB2, COPG1, COPS3, COPS4, COPS6, COPS7A, COPS7B, COPS8, COPZ1, CORO1B, CORO1C, CP, CPD, CPE, CPNE8, CPPED1, CPQ, CPSF6, CPVL, CREG1, CRK, CRKL, CRTAP, CRYZ, CSDE1, CSE1L, CSF1, CSRP1, CST3, CSTB, CTBS, CTNNA1, CTPS1, CTSA, CTSB, CTSC, CTSH, CTSL, CTSO, CTSV, CTSZ, CUL1, CUL2, CUL3, CUL4B, CUTA, CXCL16, CYCS, CZIB, DAG1, DBN1, DCK, DCTN1, DCTN3, DCTN6, DCTPP1, DCUN1D1, DDAH1, DDAH2, DDB1, DDRGK1, DDT, DDTL, DDX1, DDX17, DDX39A, DDX39B, DDX6, DEK, DENR, DES, DHFR, DHX15, DHX9, DIABLO, DKC1, DKK3, DNAJA2, DNAJC8, DNAJC9, DNASE1L2, DNASE2, DNMT1, DNPH1, DPP3, DPP9, DPYS, DRAP1, DRG1, DSC2, DSG2, DSTN, DTD1, DUSP3, DUT, DYNC1H1, DYNC1I2, DYNLRB1, DYNLRB2, ECHS1, ECI1, ECM1, ECPAS, EDIL3, EEF1A1, EEF1B2, EEF1D, EEF1E1, EEF1G, EEF2, EFCAB14, EFEMP1, EFNA1, EFNA3, EFNA5, EFNB1, EFNB2, EFTUD2, EGFLAM, EIF1, EIF1AX, EIF2B1, EIF2S1, EIF2S2, EIF2S3, EIF2S3B, EIF3A, EIF3B, EIF3C, EIF3D, EIF3E, EIF3F, EIF3G, EIF3H, EIF3I, EIF3K, EIF3L, EIF3M, EIF4A1, EIF4A2, EIF4A3, EIF4EBP1, EIF4H, EIF5A, EIF5A2, EIF5B, EIF6, ELAVL1, ELOB, ELOC, EMG1, EMILIN2, EML4, ENO1, ENO2, ENO3, ENOPH1, ENPP1, ENPP2, ENSA, EPB41L2, EPB41L3, EPCAM, EPDR1, EPHA10, EPHA4, EPHA5, EPHA7, EPHB2, EPPK1, EPRS1, ERAP1, ERAP2, ERP29, ETF1, ETV3, EXOSC5, EXOSC7, EXT1, EXT2, EXTL2, EZR, F10, F5, FABP5, FADD, FAF1, FAH, FAHD1, FAM20B, FAM20C, FAM3C, FASN, FAT1, FAT3, FAT4, FBLN1, FBLN5, FBN1, FBN2, FDPS, FEN1, FERMT2, FGFBP3, FH, FHL1, FKBP1A, FKBP2, FKBP3, FKBP4, FLNA, FLNB, FLRT2, FLT1, FN1, FNTA, FOXRED2, FRAS1, FREM2, FSCN1, FSTL1, FSTL4, FTH1, FTO, FUCA1, FUCA2, FURIN, G3BP1, G6PD, GAA, GABARAPL2, GALNS, GALNT1, GALNT2, GALNT6, GALNT7, GAMT, GANAB, GAPDH, GART, GAS6, GATD1, GATD3, GBA1, GC, GCLM, GCNT1, GCSH, GDF15, GDI1, GDI2, GFPT1, GGCT, GGH, GINS1, GINS2, GINS4, GLA, GLB1, GLCE, GLIPR2, GLO1, GLOD4, GLRX, GLRX3, GM2A, GMFB, GMPS, GNPDA1, GNPTG, GNS, GOLM1, GOT1, GOT2, GPC3, GPC4, GPC6, GPI, GPLD1, GPX1, GPX3, GRB2, GRN, GRPEL1, GSKIP, GSN, GSPT1, GSR, GSS, GSTK1, GSTM3, GSTO1, GSTP1, GSTZ1, GUK1, GUSB, GXYLT1, H1-1, H1-2, H2AC12, H2AC18, H2AX, H2AZ2, H2BC3, H2BC9, H3C15, H4C1, HAGH, HARS1, HAT1, HBA1, HBB, HCFC1, HDAC2, HDDC2, HDGF, HDGFL2, HDHD2, HEBP1, HEBP2, HEXA, HEXB, HGFAC, HINT1, HK1, HKDC1, HLA-B, HLA-C, HMBS, HMCN1, HMGA1, HMGB1, HMGB2, HMGB3, HMGCS1, HMGN1, HMGN5, HNRNPA1L2, HNRNPA2B1, HNRNPAB, HNRNPC, HNRNPCL2, HNRNPD, HNRNPF, HNRNPH2, HNRNPK, HNRNPR, HNRNPU, HP, HPRT1, HS3ST3B1, HS6ST2, HSBP1, HSD17B10, HSP90AA1, HSP90AB1, HSP90B1, HSPA13, HSPA1B, HSPA1L, HSPA2, HSPA4, HSPA4L, HSPA5, HSPA8, HSPA9, HSPBP1, HSPD1, HSPE1, HSPG2, HSPH1, HTRA1, HTRA2, HUWE1, HYOU1, HYPK, IARS1, IARS2, ICAM5, IDE, IDH1, IDI1, IDS, IFT25, IFT27, IGF2R, IGFBP2, IGFBP5, IGFBP6, IGFBP7, IGFBPL1, IGL, IGLL5, IGSF8, IL1RAP, ILF2, ILF3, IMPA1, INA, INPP1, IPO4, IPO5, IPO7, IPO8, IPO9, IQGAP1, ISOC1, ISYNA1, ITGAV, ITGB1, ITIH1, ITIH2, ITIH3, ITM2B, ITPA, JPT1, JPT2, KARS1, KCTD12, KCTD5, KHSRP, KIAA0319L, KIF5A, KIF5B, KIFBP, KNG1, KPNA2, KPNA3, KPNB1, KTN1, LAMA1, LAMA2, LAMA3, LAMA4, LAMA5, LAMB1, LAMB2, LAMB4, LAMC1, LAMP1, LAMP2, LAP3, LARS1, LASP1, LCP1, LDHA, LDHB, LFNG, LGALS1, LGALS3BP, LGMN, LIN7B, LIPA, LIPG, LMAN1, LMAN2, LMNA, LMNB1, LMNB2, LOXL2, LRP1, LRP11, LRP2, LRRC47, LRRC59, LSM1, LSM12, LSM2, LSM3, LSM4, LSM6, LSM8, LSR, LTA4H, LTBP1, LTBP3, LTF, LUC7L2, LUM, LYG2, LYZ, LZIC, MAGED2, MAGOH, MAN1A1, MAN1B1, MAN2A1, MAN2A2, MAN2B1, MAN2B2, MANBA, MANEAL, MANF, MANSC1, MAP1B, MAP3K8, MAP4, MAPK1, MAPK14, MAPRE1, MARCKS, MARCKSL1, MAT2A, MAT2B, MATN2, MATR3, MBTPS1, MCAM, MCFD2, MCM2, MCM3, MCM4, MCM6, MCM7, MCTS1, MDC1, MDH1, MDH2, ME1, MEA1, MEGF8, MESD, MET, METRN, METRNL, MFGE8, MGAM, MGAT4B, MGAT5, MIA3, MICA, MICB, MIEN1, MIF, MINPP1, MKI67, MLEC, MMP2, MOB1B, MOCS2, MOV10, MOXD1, MPST, MRI1, MRPL12, MSH2, MSN, MTAP, MTHFD1, MTPN, MTREX, MYBBP1A, MYCBP, MYDGF, MYH10, MYH9, MYL12A, MYL6, NAA10, NAA25, NAAA, NACA, NAE1, NAGA, NAGLU, NAMPT, NAP1L1, NAP1L4, NARS1, NASP, NAXE, NBL1, NCAM1, NCAPG, NCKAP1, NCOA4, NCR3LG1, NDST1, NDST2, NEB, NECAP2, NECTIN2, NELL2, NENF, NEO1, NEU1, NFU1, NFYB, NHERF1, NHP2, NICOL1, NID1, NID2, NIF3L1, NIPSNAP3A, NIT1, NIT2, NME1, NME2, NOMO1, NOMO3, NONO, NOTCH2, NPC2, NPEPPS, NPM1, NPM3, NPTX1, NPTX2, NPTXR, NQO2, NR2C2AP, NRAS, NRCAM, NRDC, NRN1, NRP1, NRP2, NSFL1C, NSUN2, NT5C, NT5DC1, NUCB1, NUCB2, NUCKS1, NUCLEOLIN, NUDC, NUDCD2, NUDT1, NUDT16, NUDT16L1, NUDT21, NUDT3, NUDT5, NUDT9, NXN, OAF, OCLN, OIP5, OLA1, OLFM1, OS9, OSMR, OTUB1, P3H1, P4HB, PA2G4, PABPC1, PAFAH1B1, PAFAH1B2, PAFAH1B3, PAICS, PAIP2, PAM, PAPLN, PARK7, PARP1, PAWR, PAXX, PCBD1, PCBP1, PCBP2, PCDH7, PCDH9, PCDHGA11, PCDHGC3, PCMT1, PCNA, PCNP, PCOLCE2, PCSK1N, PCSK5, PCSK6, PDAP1, PDCD5, PDCD6IP, PDE6D, PDGFA, PDGFC, PDGFD, PDGFRL, PDIA3, PDIA4, PDIA6, PDLIM1, PDS5A, PDXK, PDXP, PEA15, PEBP1, PEF1, PELO, PEPD, PFAS, PFDN1, PFDN2, PFDN4, PFDN5, PFKP, PFN1, PGAM1, PGD, PGK1, PGLS, PGLYRP2, PGM1, PGM2, PGRMC1, PHGDH, PIN1, PIN4, PIP, PITHD1, PITPNA, PKM, PLA2G15, PLAT, PLBD2, PLD3, PLOD1, PLOD2, PLOD3, PLPBP, PLS1, PLS3, PLTP, PLXNB2, PNP, POLR2D, POLR2E, POLR2G, POLR2H, PPA1, PPIA, PPIB, PPIC, PPIF, PPIH, PPIL1, PPIL3, PPIL4, PPM1G, PPM1L, PPP1CA, PPP1CB, PPP1CC, PPP1R11, PPP1R2, PPP1R7, PPP2CA, PPP2R1A, PPP2R1B, PPP2R2A, PPP2R5D, PPP3R1, PPT1, PPT2, PRCP, PRDM6, PRDX1, PRDX2, PRDX3, PRDX4, PRDX5, PRDX6, PREP, PRG4, PRKACA, PRKAR1A, PRKCSH, PRKDC, PRMT1, PROS1, PRP4K, PRPF19, PRPH, PRRC2A, PRSS2, PRSS3, PRSS35, PSAP, PSAT1, PSMA1, PSMA2, PSMA3, PSMA4, PSMA5, PSMA6, PSMA7, PSMA8, PSMB1, PSMB2, PSMB3, PSMB4, PSMB5, PSMB6, PSMB7, PSMC1, PSMC3, PSMC4, PSMC6, PSMD1, PSMD10, PSMD11, PSMD12, PSMD13, PSMD14, PSMD2, PSMD3, PSMD6, PSMD8, PSME1, PSME2, PSME3, PSMG2, PSMG3, PSPH, PTBP1, PTGES3, PTGFRN, PTK7, PTMS, PTPA, PTPRD, PTPRF, PTPRJ, PTPRK, PTPRS, PTPRU, PTRHD1, PUF60, PVR, PXDN, PYGB, PYGL, PYM1, QDPR, QNG1, QPCT, QPCTL, QSOX1, QSOX2, RAB10, RAB11B, RAB14, RAB1A, RAB21, RAB2A, RAB5C, RAB7A, RACK1, RAD23B, RALB, RAN, RANBP1, RANBP3, RANGAP1, RAP1A, RAP2B, RARS1, RBBP4, RBBP7, RBM12, RBM8A, RBMX, RBP4, RCC1, RCC2, RCN1, RCN2, RDX, REXO2, RNASET2, RNH1, RNPEP, RO60, ROBO1, RPA1, RPA2, RPA3, RPIA, RPL10, RPL10A, RPL11, RPL12, RPL13, RPL14, RPL18, RPL19, RPL22, RPL23, RPL23A, RPL27, RPL27A, RPL29, RPL30, RPL31, RPL34, RPL35A, RPL5, RPL7, RPL7A, RPL8, RPL9, RPLP0, RPLP1, RPLP2, RPP30, RPS10, RPS11, RPS12, RPS13, RPS14, RPS15, RPS15A, RPS16, RPS17, RPS18, RPS19, RPS2, RPS20, RPS21, RPS24, RPS25, RPS26, RPS27, RPS28, RPS29, RPS3, RPS3A, RPS4X, RPS5, RPS6, RPS7, RPS8, RPS9, RPSA, RRAS2, RRM1, RSU1, RTN4R, RTRAF, RUVBL1, RUVBL2, RWDD1, S100A11, S100A13, SAE1, SAFB, SARNP, SBDS, SBSN, SCP2, SCPEP1, SCRN1, SDC1, SDC2, SDC4, SDCBP, SDF2L1, SDF4, SEC22B, SELENOF, SELENOP, SEMA3A, SEMA3C, SEMA4C, SEMA6A, SEPHS1, SERBP1, SERPINA7, SERPINB1, SERPINB6, SERPINB8, SERPINC1, SERPINE2, SERPINF1, SERPING1, SERPINH1, SERPINI1, SET, SEZ6L2, SF3A1, SF3A2, SF3B1, SF3B2, SF3B3, SF3B4, SFN, SFPQ, SGCE, SGSH, SGTA, SGTB, SH3BGRL, SH3BGRL3, SIAE, SKP1, SLC1A5, SLC38A10, SLC3A2, SLIT2, SMNDC1, SMOC1, SMPD1, SMPDL3A, SND1, SNRPA, SNRPA1, SNRPB, SNRPB2, SNRPD1, SNRPD2, SNRPD3, SNRPE, SNRPF, SNU13, SNX12, SNX3, SOD1, SOD2, SORT1, SPAG7, SPAG9, SPARC, SPIN1, SPRYD4, SPTAN1, SPTBN1, SRA1, SRI, SRM, SRP14, SRPX, SRSF1, SRSF10, SRSF2, SRSF3, SRSF5, SRSF6, SRSF7, SRSF8, SRSF9, SSB, SSBP1, SSRP1, ST13, ST3GAL2, STAT3, STC1, STC2, STIP1, STMN1, STMN2, STMN4, STRAP, STX7, SUB1, SUGT1, SULT1A2, SUMO3, SUPT16H, SUPT5H, SVEP1, SYNCRIP, TAGLN2, TAGLN3, TALDO1, TARS1, TARS3, TAX1BP3, TBCA, TBCB, TCP1, TF, TFG, TFPI, TFRC, TGFB1, TGFB2, TGFBR3, THBS1, THBS2, THOP1, TIGAR, TIMCC, TIMM13, TIMM8A, TIMP1, TIMP2, TIMP3, TIPRL, TKT, TLN1, TMED4, TMEM132A, TMEM132E, TMPO, TNC, TNFRSF21, TNPO1, TNPO3, TOMM22, TOR1B, TPD52, TPD52L2, TPI1, TPM1, TPM2, TPM3, TPM4, TPP1, TPT1, TRA2B, TRAPPC3, TRIM28, TSLIG1, TSN, TSNAX, TSPAN6, TSPYL2, TTC13, TUBA1B, TUBA1C, TUBB, TUBB2B, TUBB4B, TWSG1, TXN, TXNDC12, TXNDC16, TXNDC17, TXNDC5, TXNDC9, TXNL1, TXNRD1, U2AF2, UBA1, UBA2, UBA52, UBE2G1, UBE2J1, UBE2K, UBE2L3, UBE2M, UBE2N, UBE2NL, UBE2S, UBE2V1, UBE2V2, UBR4, UBXN1, UCHL1, UCHL3, UFD1, UFM1, UGGT1, UGP2, ULBP2, ULBP3, UNC45A, UROD, USO1, USP14, USP5, USP7, USP9X, UXS1, VAMP7, VAPA, VAPB, VARS1, VASN, VAT1, VBP1, VCAN, VCL, VCP, VIM, VPS26A, VPS28, VPS29, VPS35, VPS37B, VTN, WARS1, WDR1, WDR77, XPNPEP1, XPO1, XPO5, XPO7, XPOT, XRCC5, XRCC6, XXYLT1, XYLT1, XYLT2, YARS1, YBX1, YBX3, YKT6, YWHAB, YWHAE, YWHAG, YWHAH, YWHAQ, YWHAZ, ZEB1, ZFAND6, ZYX
Column: 41467_2022_33025_MOESM6_ESM.xlsx-Sheet1-Gene_Symbol_5
Caption: using Prism (GraphPad). Statistical analysis was performed with the two-tailed unpaired t-test (Figs. 2j–k; **3**)  Supplementary Data 3

Paper: PMC9468337 (part 4 of 5)
